Paper: PMC9470534 (part 2 of 2)
Gene lists read by software from the paper's tables and supplementary files (Rummagene). Names were converted to human gene symbols, whatever the organism studied; row order is not kept.

Column: 41588_2022_1148_MOESM4_ESM.xlsx-Table_S10-Table_S10_Ancestry_specific_case-control_analysis_for_five_novel_genes; 41588_2022_Article_1148.nxml--Gene
Caption: We aggregated exome or whole genome sequencing (WGS) data of 35,**1**  Supplementary Tables S1–S19
Genes (5): SCAF1, HNRNPUL2, ITSN1, MARK2, NAV3

Column: 41588_2022_1148_MOESM4_ESM.xlsx-Table_S11-Unnamed_2
Caption: We aggregated exome or whole genome sequencing (WGS) data of 35,**1**  Supplementary Tables S1–S19
Genes (367): GABRA1, GIGYF1, TCF7L2, PDZD8, AP3D1, SEPTIN11, ZNF407, SCN2A, CSNK1D, MACF1, EIF3G, SEC61A1, TCERG1, TPP2, TCF4, SETD5, N4BP1, SMARCC1, FOXP1, TEX10, LIMK1, FOXG1, TBC1D10B, ZNF362, FUBP3, KCNB1, KAT7, SMC3, RANBP2, MED12L, EBF3, PHIP, BRAF, PIM3, PTPRF, ANK3, DLG4, RBL2, CEP170, ATF7, LONP1, DSCAM, PHF20, VPS54, TRIP12, RABEP1, PRKAR1B, SYMPK, CHD5, CASZ1, NOP56, DYNC1LI1, GLS, CAPRIN1, ATF7IP, ANP32A, TOP2B, MYH14, ZNF423, KDM6B, FHIP2A, ZBTB1, NF1, ARID1B, ECPAS, RALGAPB, EP300, PLEKHA5, PACSIN1, RANBP3, NFE2L1, CORO1C, BRD2, ASH1L, PPM1E, CKAP5, SATB2, EIF3L, GOLGA3, PHLDB1, ADNP2, VPS35, ANK2, KIAA1549, ITSN1, BMPR1B, GRIN2A, DSCAML1, SLC30A1, PNISR, UBR1, CASKIN1, CELF4, KAT2B, TAF4, CTCF, ANKRD11, SRGAP3, SNAP91, HIF1A, HSP90AB1, AGO3, APC, FLT1, HS6ST3, PPM1G, DOP1A, CHD8, TGFB2, ATAD5, NAA15, ASTN1, RDX, GRIN3A, ADNP, INTS6, TNRC6B, CIC, KMT5B, RAB11FIP4, LEMD3, NFATC2, ZNF292, RBM4, TSC1, TBR1, PHC1, GRIN2D, PDCD6IP, PHF3, FAF2, PARP6, DDX46, TSC2, AHCYL1, RUSC2, OPA1, DNAJC14, COL4A1, PDS5A, SCN8A, SHISA6, PAPOLG, ARHGAP31, PRPF4, HECTD1, TMEM132D, DEF6, TENM4, PRKG1, ONECUT2, KIF3A, BRD1, NSD1, MYH9, SOS2, HNRNPL, PSMD12, KLHL9, MYCBP2, RORB, TET1, PCLO, CDH7, GABBR2, PTEN, DLG5, SYNGAP1, NRXN1, PCDH10, SEL1L, SPTBN4, PCDH7, CNNM2, SETBP1, HSPA4, CCNK, BRSK2, MRTFB, ITCH, ZFHX3, EHBP1, DDX4, NDST1, PBX1, CASC3, SUFU, PHF21A, MTMR3, MYT1L, UBN2, CYLD, KIF1B, TAF5, SCAI, SRCAP, CSDE1, MYH10, RAB30, KPNA3, BCL11A, GAPVD1, LRP2, RELN, PLXNA1, JPH3, ARHGEF18, TSPOAP1, CSMD1, ATP13A3, ASXL3, DYNC1H1, CBX8, NAV2, HNRNPD, FAM169A, TBL1XR1, XPO5, GSK3A, GPCPD1, ATL1, HDLBP, GARS1, STXBP1, WDFY3, TAOK1, REV3L, UBR2, COL6A1, PTPN6, ZCCHC14, PAX5, SP1, STT3B, KCNQ2, SCAF1, MAML1, RBBP5, LRP12, TPX2, CACNA1D, OSBP, SESTD1, NAV3, WAC, RNF145, MEIS2, KMT2A, CAMTA2, MMP14, QSER1, PPME1, PPP2R5D, TNPO3, HMGCR, MED13, EPHA4, KCNQ3, EIF4ENIF1, SYNCRIP, DNAJC6, KIRREL3, LARP1, KLHL36, LTN1, SCN1A, MBD5, MED13L, SMARCC2, RIF1, SLC12A5, GRM7, CSNK2B, CHD2, PACS1, CDK19, NR3C2, EHMT1, SLC6A1, DBN1, FAXC, NAA25, FRMD4B, CAMTA1, TOPBP1, RFX3, MICAL3, RNF17, KDM5B, ARHGAP5, CNOT3, MARK2, CACNA1E, DYRK1A, HIP1, MYO6, NUP85, AUTS2, NKTR, HNRNPUL2, HMBOX1, SHANK3, LMTK3, CSNK1G3, GRIN2B, IREB2, PRPF40B, SKI, TCF20, BZW1, CBL, CTNNB1, TRAPPC8, SIPA1L2, TLK2, RERE, SPTBN1, MMP24, RUSC1, TNFAIP3, PTPRS, SHANK2, SH3GLB1, WDR7, NPAS2, PRKCG, PLXNC1, NEMF, MAP3K9, KMT2C, DHX9, SEC24B, CSNK1E, PTPN4, DHX40, RNF144A, DIP2C, YTHDF1, GRIA2, HCN1, FBN1, POGZ, RBPJ, STXBP5L, ATRNL1, UPF1, APLP2, DMWD, IRF2BPL, SRPRA, PPP2R1A, CUL3, HNRNPA1, RAI1, GLG1, KBTBD2, HIVEP1, ERBIN, TTYH1, ZFPM2, FBN2, CLSTN1, PAXIP1, ERC2, DDX1, GRIN1, SPRY2

Column: 41588_2022_1148_MOESM4_ESM.xlsx-Table_S11-Unnamed_3
Caption: We aggregated exome or whole genome sequencing (WGS) data of 35,**1**  Supplementary Tables S1–S19
Genes (366): HMGCR, ONECUT2, NUP85, CIC, KAT7, KMT2C, PHF3, ERC2, DIP2C, HNRNPL, UPF1, KBTBD2, RALGAPB, CHD8, ANP32A, PHC1, RIF1, TNPO3, GPCPD1, PSMD12, KIF1B, PCLO, NKTR, MBD5, KDM5B, CBL, SUFU, CKAP5, PAPOLG, PARP6, KCNQ2, SOS2, ECPAS, SMARCC2, CTNNB1, PPM1G, CCNK, SCN2A, TSPOAP1, DSCAM, CASC3, CAMTA1, ZNF362, PACS1, TNFAIP3, MEIS2, MICAL3, ANKRD11, MYCBP2, SKI, MTMR3, PHF20, DHX9, HDLBP, DMWD, CASZ1, ATAD5, BRD2, GSK3A, PPP2R1A, MMP14, LEMD3, JPH3, LARP1, STXBP1, CORO1C, LONP1, LRP12, SETBP1, TOPBP1, ZBTB1, UBN2, QSER1, MRTFB, MMP24, RORB, EIF3L, AGO3, TNRC6B, KMT5B, PDS5A, ZFHX3, SMARCC1, SYMPK, HECTD1, TLK2, APC, REV3L, BZW1, YTHDF1, RBM4, DHX40, BCL11A, NAA15, IRF2BPL, DNAJC14, SATB2, TOP2B, KIRREL3, RUSC1, OPA1, CASKIN1, ZNF423, TBR1, MYO6, FAF2, FRMD4B, PDZD8, TCERG1, DBN1, TBC1D10B, EHMT1, ZNF292, KIF3A, AP3D1, ZFPM2, GRIN3A, TBL1XR1, NAV3, TCF4, MYH14, SMC3, ARHGAP5, DSCAML1, SPTBN1, BMPR1B, TGFB2, CDH7, FUBP3, SLC6A1, PLEKHA5, DYNC1H1, PCDH7, FBN1, PRKG1, KIAA1549, COL6A1, RFX3, POGZ, MED13L, ASTN1, FAXC, PRKCG, PRKAR1B, ATF7, GRM7, ITSN1, GRIN1, EBF3, SIPA1L2, TCF7L2, PHIP, TPP2, AHCYL1, NFATC2, SCN8A, SCAF1, PDCD6IP, ANK3, ATL1, SLC12A5, PTPRS, BRSK2, CACNA1E, MAML1, TEX10, FHIP2A, CSNK1D, PNISR, TPX2, DOP1A, WDFY3, CSNK1E, CSDE1, LMTK3, RDX, BRAF, TAF5, ARHGEF18, PTEN, PBX1, FOXP1, ATF7IP, ARID1B, CSNK2B, SPRY2, ARHGAP31, XPO5, SHANK3, HNRNPA1, PPP2R5D, FLT1, GRIN2B, CNNM2, MED13, SEC24B, GRIN2D, SRCAP, EPHA4, DDX4, EHBP1, MACF1, KLHL9, RAI1, NAV2, MAP3K9, AUTS2, CLSTN1, TRAPPC8, RUSC2, SH3GLB1, TET1, PHLDB1, SESTD1, HIF1A, INTS6, TAOK1, KCNQ3, ADNP, RANBP3, DLG5, MED12L, HNRNPD, CSNK1G3, TSC1, RNF145, UBR1, RAB30, NDST1, RABEP1, CSMD1, VPS54, SRGAP3, PACSIN1, ZNF407, DDX46, EIF3G, TCF20, ADNP2, ASH1L, LIMK1, STXBP5L, TENM4, HMBOX1, TRIP12, ASXL3, CYLD, NF1, CUL3, GOLGA3, LRP2, NEMF, SEC61A1, DEF6, NFE2L1, DNAJC6, CACNA1D, OSBP, PRPF40B, CAPRIN1, NAA25, BRD1, DLG4, TSC2, RBL2, MARK2, HNRNPUL2, SHISA6, ZCCHC14, APLP2, HIVEP1, CHD2, FAM169A, FBN2, CAMTA2, PPME1, NPAS2, CBX8, TTYH1, TAF4, SP1, SEPTIN11, KPNA3, FOXG1, MYH9, PTPN4, COL4A1, RNF17, GAPVD1, PRPF4, KMT2A, SYNGAP1, VPS35, N4BP1, NR3C2, CTCF, GABBR2, CEP170, CELF4, WDR7, HIP1, RELN, RAB11FIP4, CHD5, TMEM132D, SLC30A1, UBR2, ANK2, SPTBN4, GLS, PCDH10, STT3B, PHF21A, SEL1L, HSP90AB1, PPM1E, GIGYF1, RBPJ, SHANK2, ATRNL1, NOP56, WAC, SCN1A, DYNC1LI1, KLHL36, GLG1, PAX5, KAT2B, PLXNA1, MYT1L, ATP13A3, LTN1, ERBIN, RANBP2, SYNCRIP, PLXNC1, CDK19, SETD5, SNAP91, MYH10, ITCH, RBBP5, RNF144A, NSD1, NRXN1, KDM6B, EIF4ENIF1, EP300, GRIN2A, HS6ST3, HCN1, SCAI, IREB2, DYRK1A, SRPRA, PTPN6, RERE, CNOT3, PIM3, HSPA4, PTPRF, DDX1, PAXIP1, KCNB1, GABRA1, GRIA2

Column: 41588_2022_1148_MOESM4_ESM.xlsx-Table_S12-Unnamed_3
Caption: We aggregated exome or whole genome sequencing (WGS) data of 35,**1**  Supplementary Tables S1–S19
Genes (6): SCN2A, SHANK3, FOXP1, MARK2, CHD8, ADNP

Column: 41588_2022_1148_MOESM4_ESM.xlsx-Table_S13-Table_S13_Gene-wise_scores_for_each_mechanistic_archetype
Caption: We aggregated exome or whole genome sequencing (WGS) data of 35,**1**  Supplementary Tables S1–S19
Genes (1774): LRRIQ1, STAU2, PRPF6, PLCD4, PIK3R4, SMARCE1, NSD3, LHX6, XRN2, CSRNP2, KCNK2, STMN4, NLGN1, SLC9A9, CACNA1E, NTN1, DDX25, NPBWR1, DSG3, PIP4K2B, ATIC, DLG3, ZBTB1, MAPK8, HAPLN3, VPS4A, FBXO45, RRBP1, JUP, ATP6V1A, ARHGAP5, DIAPH2, CHD5, GABBR2, TLK1, PTK2B, ENGASE, SNW1, PER2, RALGAPA1, ATP2A2, PELP1, SNRNP200, CPZ, SNTG1, PHF3, DNAAF9, ZBTB41, ACTR3B, CSNK1G3, WDR82, KLHL22, GORASP2, KCND3, TIAM2, TFAP4, APBA2, DPY19L3, PROKR2, WNT9A, BAZ1A, RANBP17, MYH10, RELA, PLEKHO1, CACNA1C, AKAP11, LRRC4, TOP2B, KDM6B, SNPH, NRXN3, DHX15, WSB1, INTS10, UNC5A, CDH13, GABRA5, PAPOLA, H2AC8, LRRFIP1, OSBPL6, TACC2, KLF3, OR51A2, BLTP2, SATB1, RBMX, JAKMIP1, RHOT1, SETD5, EIF4G2, CTBP1, CACNG7, CLCNKB, ANKK1, MRPL50, NBEA, ARFGAP2, MLLT1, CUL2, RUNDC3B, ARID4A, KCNQ3, WDR26, MYT1L, URB1, KRT71, SLC6A13, PHF19, L3MBTL3, SMURF1, RNF146, ZYX, PARN, PFKFB2, GNB1, ADGRB1, SYT14, CLTC, LMTK3, EXOC8, KDM3A, HERC3, GABRB3, MAP2, GGNBP2, TNRC6B, AP1M1, KMT2D, ZRANB3, NXF1, DAG1, PTPRZ1, LRFN5, DHX29, WDR5, GIGYF2, EPHA4, VCPIP1, FMR1, WNT7B, ZNF281, SHANK1, CASK, RBMS3, NLGN2, SUCLA2, MED1, DDX60, TAB2, KCTD3, BTN1A1, LMO3, EBF3, SRF, ABL1, MED26, JAG2, RORB, CIMIP6, GRB2, GABRD, SMAD3, USP15, NEUROD2, SMG1, NF1, GRIK2, TRIM24, KIRREL2, CACNA1G, WDR33, HSP90AB1, SNF8, ALS2, PIK3R2, MAGI2, TNPO3, ECE1, LIG3, FOXN2, SAFB2, SCN7A, PTBP2, GABRG2, RGMA, WDFY3, PTPRS, SCN11A, DIP2C, CSNK1E, ZNF462, MSH4, MBNL1, ATP2B2, ARK2C, GLUD1, NAB1, AHDC1, PPP2R1B, RBM39, RABEP1, PTPRK, PRDM10, SLC6A5, MYO5A, ADD2, NLK, BIRC6, SNAP25, H4C3, RYR2, MAPK8IP1, ADAR, NCOA1, SOX9, DOT1L, SCMH1, HMGCR, PPP1R12A, PDZRN3, DHX8, FBXO11, INTS1, CELF1, PRDM9, ST3GAL6, PPP3CA, TSPAN4, DTX1, LYPD4, GFPT2, TLE3, KPNB1, LRFN2, ING3, EGR3, TKTL2, MYB, PJA1, NTRK3, CLSTN1, BAG6, SYT1, SAFB, DAB2IP, ACTR3, USP14, MARCHF7, GTF3C1, ATP2B4, GRIK5, ZDHHC17, KBTBD7, PRKD2, AGO1, PHC1, RFX7, MEF2D, LHX2, MUC21, BRD1, CAPN12, GABRG3, TRDMT1, NUDT17, CYP27C1, CSE1L, KLHL28, NPAS4, RBM15, DOCK9, BAZ1B, SKIL, SPRED2, DSCAML1, UBE4B, ROBO4, HLF, TMEM201, CGGBP1, FOXJ2, APLP2, MORF4L2, MIB1, GAPVD1, NCOA6, DNMT3A, CARM1, CDK5R1, CELSR3, WBP11, KHSRP, STX1A, SLC9A7, ITGAV, IFI44L, PUS7, KATNIP, ZMYND11, ANGPTL3, NR1D2, PIP5K1C, TMEM39B, SCAF1, CTBP2, SIN3B, PRKD1, MORC3, GABRA4, PATZ1, SNCA, TRPM6, LRRTM1, JAG1, CNTN3, RFC5, FOXG1, OR52M1, MTA2, METTL14, CRNKL1, CACNA1H, IKZF4, INA, CDH2, APC2, AKAP9, CTNNB1, ATRN, RBFOX1, PSIP1, RAB11FIP2, AUTS2, EPS15L1, SMARCA2, UBP1, ATP10D, CALM1, POLR2B, UBQLN2, RANBP3L, SMARCC1, MICAL2, PPP2R5E, PSMC4, CNOT8, LATS1, KDR, FBXL13, RAI1, CUL4B, MRTFB, TGM1, CNTN2, TNPO1, SFPQ, MED23, XKR6, PABPC1, SS18L1, CBX6, PIAS2, CRAMP1, MLLT3, CDC42BPA, ADCY3, MED25, CUL1, ARHGAP44, ABL2, AMBP, ASB14, KCNH3, PRKDC, DPYSL2, HNRNPK, NFYA, AGGF1, SUZ12, KIRREL3, KAT2B, PPM1A, ELAVL2, NLRX1, KCND2, EPN2, LAMB1, SETBP1, CRHR1, CACNA1A, RNGTT, MARK1, MED20, SLIT2, MED24, CBLL1, CPSF2, SUFU, SORCS3, BRWD1, MORC2, NAE1, MYO1A, SLCO1B1, ACTN2, CACNA1I, ZNF528, KMT2B, MAP1B, SRSF11, MBOAT2, KMT5B, AHI1, GABBR1, ATP1B1, HIF1A, SAP130, GTF3C2, WAC, HCN2, ULK1, EGFR, KMT2C, DHX30, DIP2A, EZH2, MAD1L1, PRKAR1B, EP400, PRDM4, UBE2K, TSPYL4, AP1G1, UBR3, SLCO1B3, DPF1, MAPK1, AEBP2, GABRA3, HOMER1, DCLK1, PRKG1, KRT24, ARHGEF9, CREBBP, ZNF681, FCAR, TNIK, ATF7IP2, ZNF318, TAF4, RYR3, NRG4, POU6F1, LASP1, SERPINB9, SUV39H1, ZBTB17, RANBP2, HNRNPM, FBXL16, RGS2, SPTB, MGAT4B, MAP3K9, SETX, PRMT1, PLEKHG5, INTS7, INTS12, JPH3, NR3C1, MED4, NCOR1, ABCC5, USP3, BRD3, ARID4B, TRIM27, NIPBL, DLGAP2, SCN1A, RAB3A, KBTBD4, NACC1, EZH1, PTMS, CTNNA3, PLAT, SETD1A, ZNF512B, SLIT1, BCORL1, CACNA2D4, MECP2, SCML2, GRM5, HTATSF1, HECW2, MAT2A, PAK2, CNTNAP2, ASB1, LRRTM2, RBBP7, NLGN4X, PICK1, PSPC1, GABPA, BAZ2A, OPRL1, CDH8, NUP155, CENPB, KCNMA1, MEF2C, CAP2, PTPRT, WAPL, AKAP5, U2SURP, CREB1, CAMK2B, TBR1, MAP1A, SRC, SRGAP3, ANK1, CLASP1, FAM161B, SERBP1, BHLHE22, RFX3, UNC13A, SH3RF3, KCTD1, STRN4, EWSR1, CCPG1, ARID1A, STXBP1, GRIN2A, SKI, AMOTL1, KLB, KLHDC10, FBXO27, RNF40, OSBPL8, EBF1, CDC40, NEDD9, NAB2, YLPM1, ETFB, CTNNA2, MARK2, CCDC191, ASH1L, DLGAP1, ZC3H4, KRT34, SEMA4C, ATP2B1, DAPK1, VIL1, NLGN3, TSPYL2, PRDM16, PEX5L, PRKCG, SETD1B, TEX2, UBA1, SPAG9, INSR, CACNG3, MED15, RBPJ, EGR2, DNASE2B, CEBPG, COP1, RNF6, ZNF33A, PLA1A, DYNLT2, HNRNPUL1, PTGS2, ASB4, ZMYM3, MBD5, FERMT1, PHF21A, UBE2I, APH1A, RPAP2, NCOR2, TUBG1, EPHA7, CHD4, ZNF410, RAD21, ANO5, CDC42BPB, DCX, SLC32A1, USP9X, TLK2, ANK3, PSD3, KAT2A, VNN1, EFCAB5, PLCL2, HIVEP1, TLE4, SPON2, ANK2, GRIN2B, ANKRD11, RAPGEF3, NRXN1, PIKFYVE, TRRAP, CCIN, YY1, KHDRBS1, EHMT2, NSD1, SPP2, LZTS1, TAF6, MYO7B, NFIB, UBC, KCNA6, WDR48, MYO9B, FBLIM1, HDLBP, KAT6B, ZNF559, FRMD6, REXO1, SF3A1, ZNF644, PPP2R2C, PHF8, DPP6, CPSF3, ARID5B, SSBP2, SPATA13, YWHAG, CDK13, GUCY1A1, STAT1, MCL1, SMARCA1, VEZF1, DLGAP4, DLG5, H2AZ1, PAXIP1, KIF17, BNIP1, PEG3, VCP, UPF3A, PEG10, KCTD20, ZFP2, RPS6KA3, RARA, KCNA2, SUCLG2, PKP4, SSBP3, DNMT1, PHF12, MGA, SIX2, CNOT6, RNF111, NOTCH1, NR2C2, KIAA0232, DPF3, PLCL1, GABRR2, STRN3, PHF20L1, SMAP2, USP22, AMY2B, NFASC, CEP57L1, GRIP1, SGSM3, C11orf24, XPO7, UBE3A, NFIA, HDAC1, FOXK2, NOP53, NRCAM, RSBN1, SLC17A7, ADNP, BMAL1, GAD2, PCF11, AFDN, SPTBN2, YOD1, DDX42, TSPAN17, HDAC9, NUP98, UBN2, SCAF8, MMP16, ZBTB4, ZFYVE26, DYRK1A, SH3D19, KCNB1, MED14, CYP2J2, IL17RA, SLC12A5, SPOP, TAF3, MEF2A, MCAM, PYHIN1, CAMTA1, ARHGAP30, CUX2, PHF7, HIVEP2, PPP4R3B, SSH2, MEN1, HCFC1, PPM1E, AP2S1, NR2E1, EXOSC8, FOXP1, PRKCI, RABGAP1, RAG2, KDM1B, MSL1, CBFA2T2, AKT1, GRM1, PTPRR, KLHL14, SCARA3, CHD7, UNC13B, PUM2, CAMK1D, PPP2R5D, MAP2K7, NMT1, MAP2K1, NTRK2, CBLB, RNF20, TNRC6A, OPHN1, BRPF1, DEAF1, FRY, CUL5, LEMD3, GRIA3, MYOC, GTF2B, ERC2, ULK2, NDRG4, MTMR12, ERC1, PPP1CC, KIDINS220, PHIP, HSPA4, NFYC, KLC2, SV2B, AP3D1, ENTR1, KCNC3, PSMC5, RPS6KB1, BCCIP, SRSF4, BMPR2, GTF2F1, HIVEP3, TCF12, OGT, WDR59, KLHL6, CDKL5, NFRKB, P2RX5, GRIN2C, AFF2, ZNHIT6, UPF2, SCN8A, ADCY5, ZC3H6, GNAI1, GAP43, NUMBL, REPIN1, BCAS3, TGS1, SIN3A, YWHAZ, IL1RAPL1, GRM3, TRIO, SRPK2, DAPK3, XPO5, SUPT6H, DIDO1, SLBP, TRIM46, MAP7, NOVA2, MEIS2, EPC2, RCOR1, NINL, RPL12, TCF3, ERBB4, BTBD2, IPO5, GRIK3, CDK17, PHF6, TENT4B, RIMS2, GLS, SETD7, CRTC1, TTYH3, RNMT, BCL2, WRNIP1, SEC24C, GYG2, PUM1, RERE, TPBG, KCNT2, DGKI, SCN3B, SEZ6L, CDK6, PPFIA1, PLA2G7, HCN4, FGF14, RCOR2, CLOCK, RNF38, ROBO1, GMPPB, SPARCL1, GNAZ, GPRIN1, ZNF804A, TBL1XR1, MEMO1, PCGF3, ETV2, KCNF1, GRIK1, B4GALNT1, KCNH5, HDAC5, FAM8A1, FOXJ3, STAM, TRPV5, CSMD3, PHF2, NR2F1, GDI1, CCDC66, AKT3, ABCG1, PXN, DDX3X, CRTC3, SUPT5H, IL33R, KDM2A, SIPA1L1, SRSF3, THOC2, KAT6A, SPO11, PLXNB1, CNOT4, EED, KDM3B, EPHB1, CACNG8, IL3, BTAF1, SCUBE1, MORF4L1, PAX5, NR3C2, TSC2, RASAL2, CDK12, TRPM3, RUNDC1, RARB, COBL, ASIC1, PINK1, WDR7, PROX1, LRP6, IWS1, GRM2, HDAC4, LMTK2, SMARCC2, NR4A2, ITGA5, SHPRH, ESRRG, PIK3CA, DDX6, ELAVL3, BRPF3, PPP6C, GABRA2, OR1D2, NOVA1, CC2D1A, SCN5A, GAS7, PTK7, AFP, CASKIN1, MTMR2, MAPK8IP3, GRIA4, UBAP2L, CHD3, ELAVL4, SEMA6A, JUN, PCSK2, TPR, IPO7, NAV3, RBBP5, PPHLN1, ZMIZ2, DENND5A, SALL1, ROCK2, CAPRIN1, HIRA, PFKL, PPP2CA, CFAP410, THAP5, CCDC120, ZNF335, MTUS1, PBX3, ATP2B3, PNISR, ZNF18, PPP1CB, VTI1A, SMG7, PM20D1, CHRNA4, ZNF451, SP4, IRF2BPL, CYP4F12, DYNC1H1, WDR81, CSNK2A1, PPARGC1A, DCC, USP29, STX1B, RAB2A, GOPC, SHANK2, GRIN3A, ACTN1, SLC6A1, TFAP2C, CHGA, CBX4, BAP1, SPAST, CRBN, ARHGDIB, PAFAH1B2, GPS1, PRPF4, RASGRF1, HDAC2, MUC17, OVOL1, ZNF490, UTP23, ECM2, ICA1, SASH1, MAPK14, NCKAP1, RAN, HLTF, HGF, POLR2A, USP1, RALGAPB, SGK1, NUMA1, ZBTB2, GSDMC, LRP8, PKNOX2, TRPC1, LGI1, RCBTB1, EHMT1, CD163L1, CHL1, BAHD1, MATR3, CPSF1, MYCBP2, SF3B1, PBX1, BTBD9, HNRNPR, KIF3C, SLC4A4, HECW1, SYT7, EFNB2, JAZF1, KPNA1, TLE2, BST2, ILF2, KDM1A, RNF4, DCUN1D3, SATB2, SMC5, GIGYF1, PARD6B, KDM5C, KCNQ5, NDST4, DENND10, FAM91A1, SPTBN1, BRD2, LCOR, KLF6, RNF2, TCF7L2, MAPRE2, RORA, PTPRM, FBN1, MED17, HNRNPA1, ZNF217, TCF4, SPTBN4, SLC8A2, RNPS1, TMEM171, KANSL1, ATRX, TLE1, CACNA1D, KCNA3, ANKFN1, MAP4, ARMC1, KCTD15, SSRP1, ARID1B, PSEN1, THSD7A, TCP1, GNAS, MSL2, CNTN4, NTNG1, PRP4K, KIT, RAD21L1, ARC, LIMCH1, OLFM3, MLLT6, SHOX, CACNG2, TARDBP, OR2T10, DIAPH1, ADSS2, TRIP12, LRRC7, RAPGEF2, RBM25, NFE2L2, PDS5A, CCT6B, GTF2IRD1, MYO1E, RANBP10, CDC73, EPHB3, ZMYM4, SETDB1, RBBP4, PRB4, GRIN2D, POLD1, LEO1, MCF2L, MTA1, UPF3B, TRIM33, PPME1, CNTN5, TANC2, IGF1R, SETD2, EGR1, STAG1, RAP1GAP, PML, EFR3A, PPFIA3, TNRC6C, CNTN1, DICER1, EMSY, ATF7IP, LARGE1, CHERP, MYEF2, PCM1, ITSN1, KCNQ2, PDGFRA, PLXNC1, OPCML, NUAK1, DENR, CHD1, MTHFS, TAF1, TOR1AIP2, TUBA1A, RPRD2, ARHGAP32, BACH2, GPHN, HTR3A, KCNJ2, RBBP6, GNB2, BRD4, TRIM23, SOX5, CCNT1, ADGRL3, HNRNPA0, KCNA1, IQGAP2, ZNF148, NAXD, NONO, ACTR6, PPP4R1, KIF5C, ATN1, SMARCAD1, KDM2B, NIF3L1, PRKCA, DVL3, PRPF40A, PUF60, QRICH1, SLC4A7, RAB6A, DBX2, PPM1D, ACHE, CAMKK2, BRSK2, SETMAR, KCNJ3, ACTB, STAT3, WASF1, KCNH2, MLXIP, SMURF2, TYW5, WDR44, UTP6, FOXN3, TRIM2, KDM5B, ASXL3, DNAH10, BAZ2B, TUSC1, FAM169A, CHD6, SYN1, SOBP, WNK2, NFATC2IP, ERBIN, GRIN1, FBXL19, DHX57, GRM6, DLK2, ERI1, CTNND2, POU3F2, ZC3H14, CACNA1B, MINPP1, HTT, ARID3B, OSBPL3, SMCHD1, H3-3B, ZFAND5, KIF1B, RO60, NALCN, CDH10, ARVCF, CPT1C, KIF1A, ATAD2B, NOP14, GRIA2, LRRN3, USP45, TRIM28, SCG2, ELOVL1, TAOK1, TERF2, NELL1, ATXN7, MAPT, BTRC, CTCF, CSMD1, LRRC14, OLFM1, ZC3H11A, BRMS1L, SPDYC, BRF2, PSD, NRXN2, NAV1, DLX1, CHD9, EPHA5, ING2, FXR1, NCKIPSD, PRPS1L1, SARM1, PTPN23, PDZD2, EMX1, POGZ, KCNAB2, KYNU, USP11, TAF5, ZBTB35, SLC25A6, GLI3, GCLC, FRYL, HOXD1, ATXN2L, TOP1, RASAL1, CDK14, DNAJC6, YTHDC1, GSK3A, EIF4G3, INTS6, ATXN2, MAML1, EP300, MED13, SPEN, CDC5L, MACROH2A2, MTR, AR, NFIX, GSTO2, ZNF292, CRY2, TTLL3, CECR2, DNM1, DOCK4, GABRA1, ABR, DGKD, PTCHD1, EXOC6B, RIC8A, SCN3A, SRRM1, BTBD6, LNX1, ADGRL1, KCNB2, RPAP1, SART1, ZNF598, FLYWCH1, TCF20, HNRNPD, DNAJB6, FAM81B, TBL1X, TRA2B, MTREX, ZMYND8, KDM4A, LDB1, IGSF3, XRN1, ZNF423, RELN, DSCAM, STARD10, BSN, EPB41L1, PPP1R9A, FEZF2, SMC3, CPSF7, KMT5A, TPTE, XAB2, PHF20, SYNCRIP, CX3CL1, CCDC6, PAK3, UBR5, PSMD12, SEMA5A, MINK1, ASXL1, KCNC1, MBD2, NOS1, CFAP70, ATP1A1, KCNS3, THNSL1, MPHOSPH8, CNOT6L, ARID2, SRCAP, RUNX2, USF3, KLF13, ZNF614, ANKRD55, NFKBIL1, LRRTM4, FARP1, DLL1, GABRB1, DDX5, TRPM5, SON, ANP32A, PCDH11X, CAMK2A, SUPT16H, ASXL2, GRIA1, AGO4, KAT7, SIRT1, PRPF39, ZNF778, RIMBP2, ZNF568, SLIT3, SMYD1, SLC10A1, LRRC43, ADCY9, MACROH2A1, SCP2, HGS, KCNA4, AXL, SNX31, KCNJ9, RIMS4, PDGFD, UPF1, ZNF366, PTPN11, LTN1, IFI30, GLCCI1, INSC, PLAAT3, BPTF, KCNJ6, PAK5, MAP1S, KDM5A, ZFYVE9, CACNB3, SYT4, ADAM22, IFNA10, KCNH1, BCR, HCN1, CTTNBP2, HNRNPU, ILF3, SLCO1C1, NCOA2, FOXP2, PRMT8, DLX2, OCRL, SCAMP2, SNRPD3, CDAN1, GSK3B, CNOT3, MLANA, TET3, PLCB1, NTM, SHB, AFF4, HECTD1, DUS1L, GRM7, FAM168B, H2BC11, KLC1, CSDE1, EPB41L3, SMARCD1, RBM27, MED16, RB1, EIF3G, GIMAP8, KATNAL2, SOX11, UNC45B, MBTD1, GLRA2, UNC79, GRHL1, CNOT1, CACNA2D3, LYST, PAPOLG, TUBB4B, ASZ1, SP3, YEATS2, NPAS2, UBAP2, STXBP5, KNOP1, CA3, PRKCE, XPO1, GON4L, RBM10, LONRF2, APPBP2, SLC9A6, LAS1L, DOCK3, ZWILCH, EHD2, ADD3, CHD8, WDR47, ARHGEF3, NAA15, SMAD4, ACVR1B, MAPK6, PRDM2, NAV2, CUL3, SLC6A12, SCRT1, SEMA3A, GOLGA5, BCL11A, NFIL3, DYNC1LI2, MOV10, CHMP1A, KMT2A, GNAQ, TIAM1, CACNG1, PTEN, BCOR, DMD, SMARCA5, SND1, DLG4, PRKCB, VSIG4, JARID2, FOXO3, APLP1, GAD1, TNPO2, MLLT10, PLXNA1, CMPK2, YTHDF2, NOL6, MED12, PIAS4, VPS54, ADCY1, SPTAN1, PRICKLE2, SLC8A1, BDNF, CYFIP2, ZBTB11, GPN1, MAP3K5, MGRN1, CERS4, TCERG1, AGAP1, PCOLCE, CDC23, ETV1, ARHGAP21, GATAD2B, ACACA, CDK19, CDH9, SLC25A22, SPICE1, USP7, SYNGAP1, ADGRL2, ATF2, CBFA2T3, CCDC87, APBB1, CSTF1, SOX4, SMARCA4, TNNT2, CSF1, HDAC6, SH2B1, CACNA2D2, RANBP3, GIMAP2, WNK3, EIF2AK2, ANKRD12, CACNA2D1, APBA1, STEAP4, CBX1, CLCN4, NEXMIF, IFT88, ZFR, FBXW11, INO80, S100G, HCFC2, NCBP1, STAG2, FBH1, NUFIP2, CADPS2, CMIP, ABLIM1, SYN3, BCL11B, SIK3, ASTN2, L1CAM, USP46, ITPR1, DMRT2, IL27, CAMSAP1, CSTF2T, PBRM1, TEX10, DOCK5, USP42, HOOK1, RIMS1, TCEA1, DDX23, CABIN1, IKBKB, AMBRA1, MAK, JUNB, RAPGEF4, KDM6A, NSUN7, DLG2, TIAL1, KDM4B, ATP1A2, SLC25A39, RIPPLY1, PLEKHA8, TSC1, ATXN1, CAP1, KMT2E, DLGAP3, ABI2, MTF2, RAD54L2, TJP1, LUC7L2, TOPORS, PCDHA13, KCNJ4, HERC1, POTEH, UBA2, TBC1D23, ZNF774, MLH1, KRT31, PCIF1, FNBP4, RTF1, SLC17A6, AGAP2, MNT, DCAF1, WWC1, CIC, RUNX1T1, SF3A2, CEP164, GABRB2, SCN2A, ZC3H13, PRICKLE1, TSLIG3B, MPDZ, CHRNB2, DLG1, MYCN, ZCCHC14, LRRC4C, TMF1, LDB2, CNGB3, PURA, UBN1, NT5C2, CPD, VPS18, TMBIM6, LARP4B, PRDM8, ACACB, NEDD4L, BAAT, CBX3, SNAP91, PHC3, ACTL6B, DIP2B, DPP10, NSD2, CACNB1, RASGRF2, UFD1, SMYD4, EXOSC7, SNAPC3, RLIM, NCOA3, HNRNPUL2, SCNN1D, EPHB2, ZFPM2, PRKACB, KRAS, MKRN3, TSR2, CACNB4, BAIAP3, RICTOR, CTNND1, MED6, RSF1, PLVAP, RHOT2, RBFOX2, NCAM1, PPP1CA, ZMIZ1, RBM5, CACNG4, MED13L

Column: 41588_2022_1148_MOESM4_ESM.xlsx-Table_S17-Unnamed_1
Caption: We aggregated exome or whole genome sequencing (WGS) data of 35,**1**  Supplementary Tables S1–S19
Genes (96): ARID1B, TSC2, KDM6B, ANKRD11, SYNGAP1, CBL, CASZ1, GRIN2B, ANK3, TCF20, CSDE1, MYT1L, KMT5B, FOXP1, ASXL3, NF1, ADNP, ZNF292, EBF3, SRCAP, WDFY3, PHIP, GIGYF1, SETD5, CHD8, KMT2A, SETBP1, SYNCRIP, RAI1, NR3C2, ZFHX3, SHANK3, BCL11A, LRP2, SCN1A, SCN2A, SMARCC2, CUL3, MYH10, PTEN, POGZ, DYRK1A, MEIS2, IRF2BPL, CAMTA1, SKI, CSNK2B, FOXG1, SATB2, EHMT1, ANK2, TLK2, RERE, TCF7L2, FBN1, RALGAPB, DYNC1H1, MED13, SPTBN1, PHF21A, KMT2C, BRSK2, MED13L, RFX3, CNOT3, AUTS2, TBL1XR1, SLC6A1, TSC1, TBR1, TAOK1, KCNB1, NAA15, DLG4, KDM5B, PSMD12, WAC, CTCF, ASH1L, CTNNB1, TRIP12, NRXN1, MBD5, MARK2, TCF4, DSCAM, STXBP1, CHD2, CACNA1E, CAPRIN1, CIC, HNRNPD, PBX1, EP300, SHANK2, NSD1
